Paper: PMC8687625 (part 1 of 2)
Gene lists read by software from the paper's tables and supplementary files (Rummagene). Names were converted to human gene symbols, whatever the organism studied; row order is not kept.

Column: Table2.XLSX-Sheet1-Gene_Symbol
Caption: Click here for additional data file
Genes (1202): ABCA1, ABCA12, ABCA2, ABCA3, ABCA4, ABCA5, ABCA6, ABCA8, ABCB1, ABCC1, ABCC2, ABHD5, ACADVL, ACE, ACHE, ACKR3, ACKR5, ACOD1, ACP1, ACR, ACTA1, ACTA2, ACTC1, ACTG2, ACTR2, ACTR3, ADA, ADAMTS13, ADAMTS17, ADCY7, ADCYAP1, ADD1, ADM, ADORA2A, ADRB1, ADRB2, AEBP2, AFAP1, AFP, AGA, AGER, AGK, AGT, AGTR1, AHCY, AHNAK, AHSG, AICDA, AIF1, AIRE, AK1, AK2, AK3, AK4, AK5, AK8, AK9, AKNAD1, AKR1B1, AKT1, ALB, ALDH3A2, ALG12, ALG2, ALLC, ALOX12, ALOX12B, ALOX15B, ALOX5, ALOXE3, AMH, ANGPT1, ANGPT2, ANKK1, ANKRD60, ANTXR1, ANTXR2, ANXA5, AOC1, AP3B1, APBB1IP, APC, APELA, APLF, APOA1, APOE, APOH, APOLD1, APOO, APP, APRT, AQP1, AQP4, AR, ARF1, ARFRP1, ARMS2, ARRB1, ARRB2, ARSA, ARSB, ARSG, ARSH, ARTN, ASCL1, ASPH, ATG16L1, ATOX1, ATP12A, ATP7A, ATP7B, ATPAF2, ATRN, AUH, AVP, AVPR2, AZU1, B3GAT1, BACE1, BAHD1, BAIAP2, BAX, BCHE, BCL11B, BCL2, BCL2L13, BCR, BDNF, BGLAP, BLNK, BLOC1S1, BLVRB, BLZF1, BMAL1, BMP6, BMX, BNIP3, BPI, BSG, BTD, BTK, BTNL2, BYSL, C17orf107, C2, C3, C4A, C4B, C5, C5AR1, C5AR2, C7, C8B, CABIN1, CALB2, CALCA, CALHM1, CAMP, CAMSAP2, CAPN12, CARD11, CASP1, CASP12, CASP14, CASP3, CASP7, CASR, CAT, CATSPER1, CBL, CBLIF, CCDC85C, CCDC97, CCK, CCL17, CCL2, CCL20, CCL22, CCL3, CCL4, CCL5, CCND1, CCR3, CCR5, CCR6, CCR9, CCS, CD14, CD163, CD19, CD24, CD247, CD27, CD274, CD28, CD34, CD36, CD38, CD3D, CD3E, CD3G, CD4, CD40, CD40LG, CD69, CD7, CD79A, CD79B, CD83, CD86, CD8A, CDC25C, CDC42, CDH1, CDH2, CDH5, CDKN1A, CDKN2A, CDR2, CDSN, CDX2, CEACAM5, CERS3, CETP, CFB, CFH, CFI, CFP, CGB3, CGB7, CGB8, CHD7, CHI3L1, CHKA, CHKB, CHRNA3, CHRNA7, CIITA, CISH, CKB, CLDN18, CLDN2, CLEC11A, CLEC3B, CLEC4D, CLEC6A, CLEC7A, CLMP, CLU, CLUH, CNOT8, CNTN3, CNTN5, COG1, COG3, COG4, COG5, COG7, COG8, COMMD1, CORO1A, COX11, COX17, CP, CPB1, CPB2, CPE, CPS1, CPVL, CR1, CREB1, CREBBP, CRP, CRYAA, CRYAB, CSF1, CSF2, CSF3, CSF3R, CSN1S1, CST3, CST6, CTCF, CTCFL, CTLA4, CTNNA1, CTNNB1, CTRL, CTSC, CTSD, CTSG, CTTN, CWF19L2, CXCL1, CXCL10, CXCL12, CXCL2, CXCL5, CXCL8, CXCL9, CXCR2, CXCR3, CXCR4, CYBA, CYBB, CYBC1, CYCS, CYP1A2, CYP21A2, CYP2B6, CYP2C19, CYP2C9, CYP2D6, CYP3A4, CYP4F2, CYP4F22, DARS2, DBH, DCD, DCLK3, DCLRE1C, DDHD1, DDHD2, DDX59, DECR1, DEFA1, DEFA5, DEFB4A, DENND3, DES, DKC1, DMD, DNAH8, DNAJC19, DOCK8, DOLK, DOP1A, DPP4, DPYD, DRD2, DRD3, DSC1, DSCAM, DSG1, DSG3, DUOX1, DUOX2, DUSP19, DYNC2H1, ECE1, EDAR, EDN1, EDN2, EDN3, EDNRA, EDNRB, EEF1A1, EEF1A2, EFNA5, EGF, EGFR, EGLN1, EIF2AK2, ELANE, ELAVL3, ELN, ELOVL1, ELOVL4, ENO2, ENTPD1, EP300, EPAS1, EPHX1, EPHX2, EPO, EPS15, ERBB2, ESM1, EXTL3, EYS, F10, F11, F2, F2R, F2RL2, F3, F5, F7, F9, FABP1, FABP2, FABP7, FAHD2A, FAM162B, FAS, FASLG, FAT3, FBN1, FCGR1A, FCGR2A, FCGR3A, FCGR3B, FER, FERMT1, FERMT2, FERMT3, FGA, FGF2, FGF23, FGF7, FLG, FLNA, FLT1, FLT3, FLT3LG, FMN1, FN1, FOXD3, FOXM1, FOXN1, FOXO1, FOXP2, FOXP3, FPR1, FSCN1, FSHB, FST, FURIN, FYN, G6PC1, G6PC3, G6PD, GAD1, GAD2, GALC, GALE, GALK1, GALM, GALNS, GALT, GAP43, GAPDH, GAS6, GATA2, GBA1, GC, GDF11, GDF9, GDNF, GET4, GFAP, GFI1, GFRA1, GFRA2, GFRA4, GHR, GHRL, GJB3, GJB4, GLA, GLB1, GLI3, GNLY, GNPTAB, GNS, GOT2, GP1BA, GPD1, GPR33, GPT, GRB2, GRHL3, GRK3, GRK6, GRN, GSR, GUSB, GZMB, H2AC18, HABP2, HADHA, HAND2, HAVCR2, HAX1, HBEGF, HBG2, HBS1L, HEPHL1, HEXA, HEXB, HEY2, HGSNAT, HIF1A, HLA-A, HLA-B, HLA-C, HLA-DQB1, HLA-DRA, HLA-DRB1, HLCS, HMGB1, HMOX1, HMOX2, HMSD, HOXB5, HOXC4, HP, HRAS, HRG, HRNR, HSFX1, HSFX2, HSP90AA1, HSPA12B, HSPA1A, HSPA1B, HSPA4, HSPB1, HSPD1, HSPG2, HTR1A, HTR2A, HTR3A, HYAL1, HYAL2, HYOU1, ICAM1, ICAM2, ICOSLG, IDO1, IDS, IDUA, IFNA1, IFNAR1, IFNG, IFNGR1, IGF1, IGF2R, IGH, IGLL1, IHH, IKBKG, IKZF1, IL10, IL10RA, IL10RB, IL11, IL12B, IL12RB1, IL13, IL15, IL17A, IL18, IL18R1, IL1A, IL1B, IL1R1, IL1R2, IL1RAPL2, IL1RN, IL2, IL21, IL21R, IL22, IL23A, IL23R, IL27, IL2RA, IL2RB, IL2RG, IL3, IL33, IL4, IL4I1, IL4R, IL5, IL6, IL7, IL7R, IL9, IL9R, IMPA1, INAVA, INS, INVS, IRAK1, IRAK3, IRAK4, IRF3, IRF4, IRF5, IRGM, ITGA4, ITGAD, ITGAE, ITGAL, ITGAM, ITGAX, ITGB2, ITGB4, ITK, IVD, IVL, JAGN1, JAK1, JAK3, JUN, KAT8, KCNN3, KDM4C, KDR, KEL, KIDINS220, KIF26A, KIFBP, KIT, KITLG, KLK14, KLK4, KLK5, KLK6, KLK7, KLRG1, KMT2A, KNG1, KPNA1, KPRP, KRAS, KRT1, KRT10, KRT12, KRT14, KRT16, KRT17, KRT19, KRT2, KRT20, KRT25, KRT3, KRT33A, KRT33B, KRT5, KRT6A, KRT6B, KRT7, KRT9, L1CAM, LACC1, LACTB, LAD1, LAG3, LAMC1, LAT, LAX1, LBP, LCK, LCN2, LCORL, LCP2, LCT, LEP, LIF, LIG4, LIPI, LIPN, LMO2, LMOD1, LMOD2, LMOD3, LOC102723407, LORICRIN, LOX, LRBA, LRRC14, LRRC2, LRRC8A, LTA, LTF, LXN, LY96, LYN, LYSMD4, LZTFL1, M6PR, MAGT1, MALT1, MAN2B1, MAP2K3, MAPK1, MAPK14, MAPK3, MAPK8, MAPT, MB, MBL2, MBTPS2, MCM5, MECOM, MET, METAP1, METAP2, MFHAS1, MFSD12, MGAT1, MGP, MIF, MITF, MKI67, MKKS, MLH1, MMACHC, MMP1, MMP10, MMP14, MMP2, MMP3, MMP8, MMP9, MMUT, MNX1, MPO, MPV17, MSH2, MSH6, MSLN, MSMB, MSN, MSTO1, MT-CYB, MT2A, MTF1, MTHFR, MTUS2, MUC1, MUC12, MUC2, MUC4, MUC5AC, MUC6, MUTYH, MYC, MYD88, MYH11, MYH7, MYL9, MYLK, MYO9B, MYOCD, MYOD1, MYOG, NAGLU, NAIP, NAMPT, NAT9, NAV2, NCAM1, NCF1, NCF2, NCF4, NCK1, NCKIPSD, NCLN, NDUFA5, NDUFA9, NES, NEU1, NFE2L2, NFKB1, NFKB2, NFKBIA, NGF, NGFR, NHEJ1, NHLRC1, NIPA1, NIPA2, NIPAL2, NIPAL4, NKX2-5, NLRC4, NOD2, NOS1, NOS2, NOS3, NOTCH1, NOTCH2, NOX1, NOX5, NPPB, NPY, NR3C1, NR4A1, NRG1, NRG3, NRP2, NRTN, NT5E, NTAQ1, NTF3, NTRK1, NTRK3, NUP98, OCA2, OCLN, OPA3, OPALIN, OR1F1, ORAI1, OTC, OTOA, P2RY12, PADI4, PAGE2, PAM, PARK7, PAX1, PAX3, PAX6, PAX7, PC, PCDHA10, PCDHA11, PCDHA12, PCDHA13, PCDHA2, PCDHA7, PCDHA8, PCDHA9, PCDHAC1, PCDHAC2, PCSK5, PCSK9, PDCD1, PDGFB, PDGFRA, PDGFRB, PECAM1, PF4, PGAM1, PGAM4, PGK1, PGM3, PGRMC2, PHACTR4, PHOX2A, PHOX2B, PI3, PIGV, PIK3C2A, PIK3R1, PLA2G2A, PLA2G2D, PLA2G6, PLA2G7, PLAT, PLAU, PLAUR, PLB1, PLCG2, PLCXD3, PLEC, PLEK, PLG, PLPBP, PMM2, PMP2, PNP, PNPLA1, PNPLA2, PNPO, POLG, POLR2F, POMC, PON1, PPARG, PPFIBP2, PPIC, PPIG, PRDM10, PRDM16, PRDX1, PRF1, PRKDC, PRKG1, PRND, PRNP, PROC, PROCR, PROK1, PROKR2, PROP1, PRSS54, PRSS8, PRTN3, PRUNE1, PSMA6, PSORS1C1, PSPN, PSTPIP1, PTAFR, PTCH1, PTEN, PTGER3, PTGS2, PTH, PTMA, PTPN22, PTPRC, PTPRN, PTPRU, PTS, PTX3, PVALB, PYCARD, PYDC1, QTMAN, R3HDM1, RAB1A, RAB1B, RAC1, RAC2, RAG1, RAG2, RAP1A, RAPGEF3, RAPGEF4, RARB, RASGEF1A, RASGRP1, RASGRP2, RB1, RBPMS2, RCHY1, RDX, REG1A, REG4, REL, RELA, RELN, RET, RETN, RFX5, RFXANK, RFXAP, RGS6, RHOA, RHOD, RIDA, RIGI, ROM1, RP9, RPH3AL, RPN2, RPS27A, RPSA, RPTN, RRAGD, RXFP2, RYR1, RYR3, S100A12, S100A8, S100A9, S100B, S1PR3, SAG, SAMD9, SAMM50, SCO2, SDC1, SDR9C7, SEC22B, SELE, SELL, SELP, SELPLG, SEMA3A, SEMA3C, SEMA3D, SERAC1, SERPINA1, SERPINA3, SERPINA6, SERPINB2, SERPINC1, SERPINE1, SERPINF1, SERPINF2, SETBP1, SETD5, SFTPB, SFTPC, SFTPD, SGSH, SH2D1A, SH3BP5, SH3KBP1, SH3PXD2B, SHC1, SHH, SHISA4, SIGIRR, SIGLEC5, SLC11A1, SLC17A5, SLC24A5, SLC25A13, SLC25A6, SLC26A2, SLC27A4, SLC2A1, SLC31A1, SLC35C1, SLC35E3, SLC37A4, SLC38A3, SLC45A2, SLC4A8, SLC5A6, SLC6A3, SLC6A8, SMAD3, SMAD4, SMAD7, SMIM13, SMPD1, SMTN, SNAI2, SNAP25, SNCA, SNX9, SOD1, SOD2, SOD3, SOX10, SOX8, SOX9, SP1, SPAM1, SPATA16, SPATA17, SPATA46, SPG7, SPINK5, SPINK9, SPN, SPP1, SPRN, SPRR1B, SPRR2B, SRC, ST14, STAT1, STAT3, STAT5A, STAT5B, STAT6, STMN2, STS, STX11, SUCLG2, SULT1A1, SULT1A2, SULT2B1, SUMF1, SUOX, SUPT5H, SYK, SYP, TAC1, TAP1, TAPBP, TAT, TBATA, TBL1X, TBX19, TBX21, TCF3, TCFL5, TCHH, TEC, TEK, TF, TFE3, TFEB, TFF3, TFPI, TFRC, TG, TGFA, TGFB1, TGFB2, TGM1, TGM3, TGM5, TGM7, THBD, THBS1, THBS4, THPO, TIMP1, TIMP2, TINF2, TIRAP, TJP1, TLN1, TLR1, TLR10, TLR2, TLR3, TLR4, TLR5, TLR6, TLR7, TLR8, TLR9, TLX2, TMC8, TMEM70, TMOD2, TMOD3, TMPRSS11F, TNF, TNFRSF10A, TNFRSF18, TNFRSF1A, TNFRSF1B, TNFSF13B, TNFSF15, TNNI3, TNNT1, TNNT2, TOLLIP, TP53, TPI1, TPMT, TPO, TPP1, TPPP3, TRA, TRAF6, TREM1, TRIM7, TRIP10, TSC2, TSHR, TSLP, TST, TTC7A, TTR, TXK, TXN, TXNDC15, TYK2, TYMP, UCHL1, UCN, UGCG, UGP2, UGT8, UPK3B, USB1, VAV1, VCAM1, VCAN, VCL, VDR, VEGFA, VIP, VKORC1, VPS33A, VWF, WARS1, WAS, WASF1, WASF2, WASF3, WASHC1, WASL, WFDC12, WHAMM, WIPF1, WNT5A, XDH, XIAP, XK, XKR4, XRCC4, XRCC5, XRCC6, YWHAB, YWHAG, YWHAQ, ZAP70, ZEB2, ZFP90, ZFYVE26, ZHX2, ZNF2, ZNF500, ZNF577, ZNF609

Column: Table7.XLSX-Supplementary_Table_S7_The_Dise-name; Table7.XLSX-Supplementary_Table_S7_The_Dise-shared_name
Caption: Click here for additional data file
Genes (2099): AADAT, AAK1, ABAT, ABCA1, ABCA12, ABCA2, ABCA3, ABCA4, ABCA5, ABCA6, ABCA8, ABCB1, ABCB11, ABCB4, ABCB5, ABCC1, ABCC11, ABCC2, ABCC3, ABCC4, ABCC6, ABCC8, ABCG2, ABHD5, ACADVL, ACAT1, ACE, ACE2, ACER2, ACHE, ACKR5, ACLY, ACOT8, ACP1, ACR, ACTA1, ACTA2, ACTC1, ACTG2, ACTR2, ACTR3, ACVRL1, ADA, ADAM10, ADAM17, ADAMTS13, ADAR, ADCY10, ADCY7, ADCYAP1, ADCYAP1R1, ADD1, ADH1A, ADH1B, ADH1C, ADH7, ADK, ADM, ADORA1, ADORA2A, ADORA2B, ADORA3, ADRA1A, ADRA1B, ADRA1D, ADRA2A, ADRA2B, ADRA2C, ADRB1, ADRB2, AEBP2, AFAP1, AFP, AGA, AGER, AGK, AGT, AGTR1, AGTR2, AHCY, AHNAK, AHR, AHSA1, AHSG, AICDA, AIF1, AIMP2, AIRE, AK1, AK2, AK3, AK4, AK5, AKNAD1, AKR1A1, AKR1B1, AKR1B10, AKR1B15, AKR1C1, AKR1C2, AKR1C3, AKR1C4, AKR1E2, AKT1, ALB, ALDH1A1, ALDH1A2, ALDH1B1, ALDH2, ALDH3A2, ALDH5A1, ALG12, ALG2, ALK, ALOX12, ALOX12B, ALOX15, ALOX15B, ALOX5, ALOXE3, ALPG, ALPI, ALPL, ALPP, AMBP, AMD1, AMH, AMPD1, AMPD2, AMY1B, AMY1C, AMY2A, AMY2B, ANGPT1, ANGPT2, ANTXR1, ANXA5, AOX1, AP3B1, APAF1, APBB1IP, APC, APEX1, APLF, APOA1, APOB, APOBEC3G, APOC1, APOE, APOH, APOLD1, APOO, APP, APRT, AQP1, AQP4, AQP5, AR, ARC, ARF1, ARFRP1, ARHGEF7, ARRB1, ARRB2, ARSA, ARSB, ARSD, ARSF, ARSG, ARSH, ARSL, ARTN, ASAH1, ASCC1, ASCL1, ASPH, ASS1, ATF3, ATG16L1, ATG4B, ATIC, ATN1, ATOX1, ATP12A, ATP2A1, ATP5F1A, ATP5F1B, ATP5F1C, ATP6V0A1, ATP6V0A2, ATP6V0A4, ATP7A, ATP7B, ATPAF2, ATXN7, AURKA, AURKB, AURKC, AVP, AVPR2, AXL, AZI2, B3GAT1, B4GALT1, BAAT, BACE1, BACE2, BAHD1, BAIAP2, BAX, BAZ2A, BAZ2B, BBC3, BBOX1, BCL11B, BCL2, BCL2A1, BCL2L1, BCL2L11, BCL2L13, BCL2L2, BCL9, BCR, BDNF, BGLAP, BHMT, BID, BIRC2, BIRC3, BLK, BLNK, BLOC1S1, BLVRA, BLVRB, BLZF1, BMAL1, BMP6, BMX, BNIP3, BPI, BRAF, BRCA1, BRSK1, BSG, BTD, BTK, BYSL, C2, C3, C3AR1, C4A, C4B, C5, C5AR1, C5AR2, C7, C8B, CA1, CA12, CA13, CA14, CA2, CA3, CA4, CA5A, CA5B, CA7, CA9, CABIN1, CACNA1C, CADM1, CALB2, CALCA, CALM1, CALML3, CAMK2A, CAMK2B, CAMK2D, CAMK2G, CAMKK2, CAMP, CAMSAP2, CARD11, CARD8, CARS1, CASP1, CASP12, CASP14, CASP3, CASP6, CASP7, CASP9, CASR, CAT, CAV1, CBL, CBR1, CBS, CCDC97, CCK, CCL17, CCL2, CCL20, CCL22, CCL3, CCL4, CCL5, CCN1, CCN2, CCNA1, CCNA2, CCND1, CCND3, CCR2, CCR3, CCR4, CCR5, CCR6, CCR9, CCS, CD14, CD163, CD177, CD19, CD24, CD247, CD27, CD274, CD28, CD34, CD36, CD38, CD3D, CD3E, CD3G, CD4, CD40, CD40LG, CD44, CD69, CD7, CD79A, CD79B, CD80, CD81, CD86, CD8A, CDA, CDC25A, CDC25B, CDC25C, CDC42, CDC45, CDH1, CDH2, CDH5, CDK1, CDK2, CDK3, CDK4, CDK5R1, CDK6, CDK9, CDKN1A, CDKN2A, CDR2, CDSN, CDX2, CEACAM5, CELA1, CELA2A, CELA2B, CELA3A, CELA3B, CERS3, CERT1, CES1, CES2, CETP, CFB, CFH, CFI, CFP, CFTR, CGB8, CHD7, CHEK1, CHKA, CHKB, CHRM1, CHRM2, CHRM3, CHRM4, CHRM5, CHRNA1, CHRNA3, CHRNA7, CHRND, CHRNG, CIITA, CIRBP, CISD1, CISH, CKB, CLDN2, CLEC11A, CLEC3B, CLEC7A, CLK1, CLOCK, CLU, CNOT8, CNR1, CNR2, CNTN3, CNTN5, COG1, COG3, COG4, COG5, COG7, COG8, COMMD1, COMT, CORO1A, COTL1, COX11, COX17, COX8A, COXFA4, COXFA4L2, CP, CPA1, CPA3, CPB1, CPB2, CPE, CPS1, CPT2, CPVL, CR1, CRABP2, CRADD, CREB1, CREBBP, CRH, CRK, CRP, CRYAA, CRYAB, CRYZ, CSF1, CSF1R, CSF2, CSF3, CSF3R, CSK, CSN1S1, CSNK1G2, CSNK1G3, CSNK2A1, CSNK2A2, CSNK2B, CSRP3, CST3, CST6, CTBP2, CTCF, CTCFL, CTDSP1, CTH, CTLA4, CTNNA1, CTNNB1, CTRB1, CTRB2, CTRC, CTRL, CTSB, CTSC, CTSD, CTSG, CTTN, CWF19L2, CXCL1, CXCL10, CXCL12, CXCL13, CXCL2, CXCL5, CXCL9, CXCR1, CXCR2, CXCR3, CXCR4, CYBA, CYBB, CYCS, CYP17A1, CYP19A1, CYP1A1, CYP1A2, CYP1B1, CYP21A2, CYP24A1, CYP26A1, CYP26B1, CYP27B1, CYP2B6, CYP2C19, CYP2C8, CYP2C9, CYP2D6, CYP2E1, CYP3A4, CYP4F11, CYP4F12, CYP4F2, CYP4F22, CYP4F3, CYP51A1, DAGLA, DAO, DAPK1, DAPK2, DAPK3, DARS2, DCD, DCK, DCLK3, DCLRE1C, DCP1B, DDAH2, DDC, DDHD2, DDT, DDX59, DECR1, DEFA1, DEFA3, DEFA5, DEFB1, DEFB4A, DENND3, DES, DGUOK, DHCR7, DHH, DHODH, DKC1, DLD, DMD, DNAH8, DNAJC19, DNAJC4, DNM1, DNM2, DNM3, DNMT1, DNMT3A, DNMT3B, DNMT3L, DOCK8, DOLK, DOT1L, DPP4, DPYD, DRD1, DRD2, DRD3, DRD4, DRD5, DSC1, DSCAM, DSG1, DSG3, DTYMK, DUOX1, DUSP1, DUSP19, DUSP26, DUSP29, DUSP3, DYNC2H1, DYRK1A, DYRK3, DYRK4, EBP, ECE1, EDA, EDAR, EDIL3, EDN1, EDN2, EDN3, EDNRA, EDNRB, EED, EEF1A1, EEF1A2, EFNA5, EGF, EGFR, EGLN1, EHMT1, EHMT2, EIF2AK2, EIF3B, EIF4A1, EIF4H, ELANE, ELAVL1, ELAVL3, ELN, ELOVL1, ELOVL4, ENO2, ENPEP, ENPP1, ENPP2, ENPP3, ENTPD1, ENTPD2, EP300, EPAS1, EPHA1, EPHA2, EPHA4, EPHA5, EPHA6, EPHA7, EPHA8, EPHB1, EPHB2, EPHB3, EPHX1, EPHX2, EPO, EPS15, ERAP1, ERBB2, ERBB3, ERBB4, ERCC1, ERCC4, ERCC5, ERN1, ESM1, ESR1, ESR2, ESRRA, ESRRB, EXTL3, EYS, EZH1, EZH2, EZR, F10, F11, F2, F2R, F2RL2, F2RL3, F3, F5, F7, F8, F9, FAAH, FABP1, FABP2, FABP3, FABP4, FABP5, FADS1, FAS, FASLG, FASN, FAT3, FBN1, FBXO3, FBXO32, FCAR, FCGR1A, FCGR2A, FCGR3A, FCN1, FCN2, FDFT1, FDPS, FER, FERMT1, FERMT2, FERMT3, FGA, FGB, FGF1, FGF2, FGF23, FGF7, FGFR1, FGFR2, FGFR3, FGFR4, FGR, FLG, FLNA, FLT1, FLT3, FLT3LG, FLT4, FMN1, FN1, FNTA, FNTB, FOLH1, FOS, FOSB, FOXD3, FOXM1, FOXN1, FOXO1, FOXP2, FOXP3, FPR1, FPR2, FRK, FSCN1, FSHB, FST, FTO, FURIN, FUT4, FUT7, FYN, G6PC1, G6PD, GABBR1, GABBR2, GABPA, GABRA1, GABRA2, GABRA4, GABRA6, GABRB1, GABRB2, GABRG2, GABRR1, GABRR2, GAD1, GAD2, GAL, GALC, GALE, GALK1, GALM, GALNS, GALT, GAP43, GAPDH, GAS6, GAST, GATA2, GBA1, GBA2, GC, GCGR, GDA, GDF11, GDF9, GDNF, GEM, GET4, GFAP, GFER, GFI1, GFRA1, GFRA2, GFRA4, GGPS1, GH1, GHR, GHRL, GIT2, GJB3, GLA, GLB1, GLI3, GLO1, GLRA1, GLRA2, GLRA3, GLRB, GLS, GLTP, GNAI1, GNAI3, GNAO1, GNB1, GNG2, GNLY, GNPTAB, GNS, GORASP1, GOT2, GP1BA, GPBAR1, GPD1, GPR17, GPT, GRAP2, GRB2, GRIK1, GRIN1, GRIN2A, GRIN2B, GRIN2C, GRIN2D, GRK1, GRK5, GRK6, GRM1, GRM4, GRM5, GRN, GRP, GRPR, GSK3A, GSK3B, GSN, GSR, GSTA1, GSTK1, GSTM1, GUSB, GZMB, GZMK, GZMM, HABP2, HADHA, HAMP, HAND2, HAO1, HARS1, HAVCR2, HAX1, HBB, HBEGF, HBG2, HBS1L, HCAR2, HCAR3, HCK, HDAC1, HDAC10, HDAC11, HDAC2, HDAC5, HDAC6, HDAC7, HDAC8, HDAC9, HEPHL1, HEXA, HEXB, HEY2, HGF, HIF1A, HIF1AN, HKDC1, HLA-A, HLA-B, HLA-C, HLA-DQB1, HLA-DRA, HLA-DRB1, HLCS, HMGA1, HMGB1, HMGCR, HMOX1, HMOX2, HOXB5, HOXC4, HP, HPGDS, HPRT1, HPSE, HRAS, HRG, HRH2, HRH3, HRNR, HSD11B1, HSD11B2, HSD17B1, HSD17B10, HSD17B12, HSD17B14, HSD17B3, HSD3B1, HSFX2, HSP90AA1, HSP90AB1, HSP90B1, HSPA14, HSPA1A, HSPA1B, HSPA1L, HSPA2, HSPA4, HSPA5, HSPA6, HSPA8, HSPA9, HSPB1, HSPB3, HSPD1, HSPE1, HSPG2, HTR1A, HTR1B, HTR1D, HTR1E, HTR1F, HTR2A, HTR2B, HTR2C, HTR3A, HTR7, HYAL1, HYAL2, HYOU1, IARS1, ICAM1, ICAM2, ICMT, IDO1, IDS, IDUA, IFI27, IFNA1, IFNA2, IFNAR1, IFNG, IFNGR1, IGF1, IGF1R, IGF2R, IGFBP1, IGFBP2, IGFBP3, IGFBP4, IGFBP5, IGFBP6, IHH, IKBKG, IKZF1, IL10, IL10RA, IL10RB, IL12B, IL12RB1, IL13, IL15, IL17A, IL18, IL18R1, IL1A, IL1B, IL1R1, IL1R2, IL1RAPL2, IL1RN, IL2, IL21, IL21R, IL22, IL23A, IL23R, IL2RA, IL2RB, IL2RG, IL3, IL33, IL33R, IL4, IL4I1, IL4R, IL5, IL6, IL7, IL7R, IL9, IL9R, IMPA1, IMPDH1, IMPDH2, INS, INSR, INSRR, INVS, IRAK1, IRAK3, IRAK4, IRF3, IRF4, IRF5, ISG20, ISYNA1, ITGA3, ITGA4, ITGAD, ITGAE, ITGAL, ITGAM, ITGAV, ITGAX, ITGB1, ITGB2, ITGB3, ITGB4, ITK, IVD, IVL, JAGN1, JAK1, JAK3, JUN, JUNB, JUND, KARS1, KAT2A, KAT2B, KAT5, KAT8, KCNA1, KCNA10, KCNA2, KCNA3, KCNA4, KCNA5, KCNA6, KCNA7, KCNB1, KCND3, KCNJ8, KCNK2, KCNK9, KCNMA1, KCNN1, KCNN2, KCNN3, KCNN4, KDM2A, KDM2B, KDM3A, KDM4A, KDM4B, KDM4C, KDM4D, KDM5A, KDM5B, KDM5C, KDM6B, KDR, KEAP1, KEL, KIDINS220, KIF26A, KIR3DL1, KIT, KITLG, KLF2, KLF5, KLK1, KLK2, KLK3, KLK4, KLK5, KLK6, KLK7, KLKB1, KLRG1, KMO, KMT2A, KNG1, KPNA1, KPRP, KRAS, KRT1, KRT10, KRT12, KRT14, KRT16, KRT17, KRT19, KRT2, KRT3, KRT33A, KRT33B, KRT5, KRT6A, KRT6B, KRT7, KRT9, KYNU, L1CAM, LACTB, LAD1, LAMC1, LAMC2, LAMP1, LAP3, LAT, LAX1, LBP, LCK, LCN2, LCORL, LCP2, LCT, LDHA, LDHB, LDLR, LEP, LGALS1, LGALS3, LGALS4, LGALS7, LGALS7B, LGALS8, LGALS9, LGALS9B, LGALS9C, LIG4, LIM2, LIPN, LIPT1, LMO2, LMOD1, LOX, LPAR1, LPAR2, LPAR3, LPAR4, LPAR5, LPAR6, LRBA, LRP8, LRRC8A, LSM6, LSS, LTA, LTA4H, LTB4R, LTB4R2, LTBR, LTF, LTK, LXN, LY96, LYN, LZTFL1, M6PR, MAG, MAGT1, MALT1, MAN2B1, MAOA, MAOB, MAP1LC3B, MAP2K1, MAP2K2, MAP2K3, MAP2K5, MAP2K6, MAP3K7, MAP3K8, MAPK1, MAPK10, MAPK11, MAPK14, MAPK3, MAPK8, MAPK9, MAPKAP1, MAPKAPK2, MAPKAPK3, MAPKAPK5, MAPT, MARK4, MASP2, MAT1A, MB, MBL2, MBNL1, MBNL2, MBNL3, MBTPS2, MC1R, MCL1, MCM5, MECOM, MEFV, MET, METAP1, METAP2, MFGE8, MFHAS1, MGLL, MGMT, MICU1, MIF, MITF, MKI67, MKKS, MLH1, MME, MMP1, MMP10, MMP12, MMP13, MMP14, MMP16, MMP2, MMP20, MMP3, MMP8, MMP9, MNAT1, MPG, MPHOSPH6, MPI, MPO, MPST, MPV17, MPZ, MSH2, MSH6, MSLN, MSMB, MSN, MSR1, MSTO1, MT-CO1, MT-CO2, MT-CYB, MT-ND1, MT-ND2, MT-ND3, MT-ND4, MT-ND4L, MT-ND5, MT-ND6, MT2A, MTF1, MTHFR, MTNR1A, MTNR1B, MTOR, MTTP, MTUS2, MUC1, MUC12, MUC2, MUC4, MUC5AC, MUC6, MUL1, MUTYH, MVK, MYC, MYD88, MYH11, MYH7, MYL9, MYLK, MYO9B, MYOCD, MYOD1, MYOG, NAA25, NAAA, NAE1, NAGLU, NAIP, NAMPT, NAP1L1, NAPSA, NAT9, NAV2, NCAM1, NCF1, NCF2, NCF4, NCK1, NCKAP1, NCKIPSD, NCOA2, NDUFA1, NDUFA10, NDUFA11, NDUFA12, NDUFA13, NDUFA2, NDUFA3, NDUFA5, NDUFA6, NDUFA7, NDUFA8, NDUFA9, NDUFAB1, NDUFAF1, NDUFAF3, NDUFAF4, NDUFB1, NDUFB10, NDUFB11, NDUFB2, NDUFB3, NDUFB4, NDUFB5, NDUFB6, NDUFB7, NDUFB8, NDUFB9, NDUFC1, NDUFC2, NDUFS1, NDUFS2, NDUFS3, NDUFS4, NDUFS5, NDUFS6, NDUFS7, NDUFS8, NDUFV1, NDUFV2, NDUFV3, NEK2, NEK6, NELFE, NES, NEU1, NEU3, NFE2, NFE2L2, NFKB1, NFKB2, NFKBIA, NGF, NGFR, NHEJ1, NHLRC1, NHS, NKX2-5, NLRC4, NLRP1, NLRP3, NMUR2, NOD1, NOD2, NOS1, NOS2, NOS3, NOTCH1, NOTCH2, NOX1, NOX4, NOX5, NPC1L1, NPEPPS, NPPB, NPY, NQO1, NQO2, NR0B1, NR0B2, NR1H2, NR1H3, NR1H4, NR1I2, NR1I3, NR3C1, NR3C2, NR4A1, NR4A2, NR4A3, NRAS, NRG1, NRG3, NRP1, NRP2, NRTN, NT5E, NTAQ1, NTF3, NTN1, NTRK1, NTRK3, NTS, NUAK1, NUP98, OCLN, ODC1, OGT, OPA3, OPALIN, OPRD1, OPRK1, OPRL1, OPRM1, OR1F1, ORAI1, OTC, OXER1, P2RX1, P2RX4, P2RX7, P2RY1, P2RY10, P2RY11, P2RY12, P2RY14, P2RY2, P2RY4, P2RY6, P4HA1, P4HB, PADI4, PAFAH1B2, PAGE2, PAM, PAOX, PARG, PARK7, PARP1, PAWR, PAX1, PAX3, PAX6, PAX7, PAX8, PBK, PBRM1, PC, PCDHA10, PCDHA11, PCDHA12, PCDHA2, PCDHA7, PCDHA8, PCDHA9, PCDHAC1, PCNA, PCSK5, PCSK7, PCSK9, PDCD1, PDCD4, PDE1B, PDE2A, PDE4A, PDE4B, PDE4C, PDE4D, PDF, PDGFB, PDGFRA, PDGFRB, PDK1, PDK3, PDK4, PECAM1, PER1, PF4, PFKFB3, PGA5, PGAM1, PGAM4, PGAP3, PGD, PGF, PGK1, PGLYRP1, PGM1, PGM3, PGR, PGRMC2, PHACTR4, PHF8, PHKG2, PHLPP1, PHLPP2, PHOX2A, PI3, PIGF, PIK3C2A, PIK3CA, PIK3CB, PIK3CD, PIK3CG, PIK3R1, PIM1, PIM2, PIM3, PIN1, PIN4, PKN1, PLA2G1B, PLA2G2A, PLA2G2F, PLA2G4A, PLA2G4B, PLA2G4C, PLA2G5, PLA2G6, PLA2G7, PLAA, PLAT, PLAU, PLAUR, PLB1, PLCG1, PLCG2, PLD2, PLEC, PLEK, PLG, PMM2, PNOC, PNP, PNPLA2, PNPO, POLA1, POLB, POLDIP2, POLG, POLH, POLI, POLK, POLL, POLM, POLR1A, POLR2F, POMC, PON1, PPARA, PPARD, PPARG, PPARGC1A, PPFIBP2, PPIB, PPIC, PPIG, PPM1A, PPM1D, PPP2CB, PPP3CA, PPP5C, PPP6R2, PRDM16, PRDX1, PREP, PRF1, PRH1, PRKACA, PRKCA, PRKCB, PRKCD, PRKCE, PRKCG, PRKCH, PRKCQ, PRKDC, PRKG1, PRMT1, PRMT7, PRND, PRNP, PROC, PROCR, PROK1, PROKR2, PROP1, PRSS1, PRSS2, PRSS3, PRTN3, PSMA6, PSMD14, PSME3, PSPN, PSTPIP1, PTAFR, PTCH1, PTEN, PTGDR, PTGER1, PTGER2, PTGER3, PTGER4, PTGES, PTGFR, PTGIR, PTGR1, PTGS1, PTGS2, PTH, PTK2, PTK2B, PTMA, PTP4A3, PTPN1, PTPN11, PTPN13, PTPN2, PTPN22, PTPN6, PTPN7, PTPRC, PTPRD, PTPRF, PTPRN, PTPRS, PTPRU, PTS, PTX3, PVALB, PYCARD, PYDC1, PYGB, PYGL, PYGM, QDPR, QPCTL, QTMAN, QTRT1, R3HDM1, RAB11A, RAB1A, RAB1B, RABGGTA, RABGGTB, RAC1, RAC2, RAD52, RAF1, RAG1, RAG2, RALA, RALB, RAP1A, RAPGEF3, RAPGEF4, RARA, RARB, RARG, RARS1, RASGRP1, RASGRP2, RASGRP3, RASGRP4, RB1, RBBP4, RBBP7, RBBP9, RBP4, RBPMS2, RCAN1, RCHY1, RDH8, RDX, REG1A, REL, RELA, RELB, RELN, REN, RET, RFX5, RFXANK, RFXAP, RGS6, RHOA, RHOD, RIGI, RIMS2, RIPK3, RMDN3, RNASE1, RNASE2, RNASEH1, RNASEL, RNF19A, ROCK1, RORA, RORB, RORC, ROS1, RP9, RPH3AL, RPL4, RPL9, RPN2, RPS27A, RPS6KB1, RPS6KB2, RPSA, RPTN, RPTOR, RRAGD, RXFP2, RXRA, RXRB, RXRG, RYR1, RYR2, RYR3, S100A1, S100A12, S100A4, S100A8, S100A9, S100B, S1PR1, S1PR2, S1PR3, S1PR4, S1PR5, SAA1, SAG, SAMM50, SCN1A, SCN2A, SCN3A, SCN4A, SCN5A, SCN8A, SCN9A, SCO2, SDC1, SEC22B, SELE, SELL, SELP, SELPLG, SEMA3A, SEMA3C, SEMA6A, SENP1, SENP6, SENP7, SERAC1, SERPINA1, SERPINA3, SERPINA6, SERPINB2, SERPINC1, SERPINE1, SERPINF1, SERPINF2, SERPING1, SETBP1, SETD5, SETD7, SETDB1, SETMAR, SF3B3, SFRP1, SFTPC, SGCG, SGK2, SGSH, SH2B2, SH2D1A, SH3BP5, SH3PXD2B, SHBG, SHC1, SHH, SIGIRR, SIGMAR1, SIRT1, SIRT2, SIRT3, SIRT5, SIRT6, SIT1, SLC10A1, SLC10A2, SLC11A1, SLC12A2, SLC12A5, SLC13A5, SLC15A1, SLC16A1, SLC16A3, SLC17A5, SLC1A5, SLC20A2, SLC22A1, SLC22A2, SLC22A3, SLC22A6, SLC25A13, SLC25A20, SLC25A6, SLC26A2, SLC27A4, SLC2A1, SLC35E3, SLC37A4, SLC38A3, SLC3A2, SLC4A8, SLC5A1, SLC5A4, SLC5A6, SLC6A2, SLC6A3, SLC6A4, SLC6A8, SLC6A9, SLC7A11, SLC7A2, SLC7A5, SLC9A1, SLC9A6, SLCO2A1, SLCO2B1, SMAD3, SMAD4, SMAD7, SMARCA2, SMOX, SMPD1, SMPD2, SMS, SMTN, SMUG1, SNAI2, SNAP25, SNCA, SNX9, SOAT1, SOCS3, SOD1, SOD2, SOD3, SOX10, SOX8, SOX9, SP1, SPG7, SPHK1, SPHK2, SPI1, SPINK5, SPN, SPP1, SPRR1B, SQLE, SRC, SRD5A1, SRD5A2, SREBF1, SREBF2, SRM, SSRP1, SST, SSTR1, ST14, ST3GAL1, ST3GAL3, ST6GAL1, STAT1, STAT2, STAT3, STAT4, STAT5A, STAT5B, STAT6, STK17A, STK17B, STK38, STMN2, STS, STX11, SUCLG2, SUFU, SULT1A1, SULT1A2, SULT1E1, SULT2B1, SUMF1, SUPT5H, SUV39H1, SUZ12, SYK, SYNCRIP, SYP, SYT1, TAB3, TAC1, TACR1, TACR2, TAGAP, TAOK1, TAP1, TAPBP, TARS1, TAS1R1, TAS1R2, TAS1R3, TAS2R31, TAT, TBK1, TBL1X, TBX19, TBX21, TBXA2R, TBXAS1, TCF3, TCF4, TCIRG1, TDP1, TEC, TEK, TERT, TF, TFAM, TFE3, TFEB, TFF3, TFPI, TFRC, TG, TGFA, TGFB1, TGFB2, TGFBI, TGFBR2, TGM1, TGM3, TGM5, TH, THBD, THBS1, THBS4, THPO, THRA, THRB, TICAM1, TIMP1, TIMP2, TINF2, TIRAP, TJP1, TK1, TK2, TLN1, TLR1, TLR10, TLR2, TLR3, TLR4, TLR5, TLR6, TLR7, TLR8, TLR9, TM7SF2, TMOD2, TMOD3, TMSB4X, TNF, TNFAIP3, TNFRSF10A, TNFRSF13B, TNFRSF13C, TNFRSF18, TNFRSF1A, TNFRSF1B, TNFSF13B, TNIK, TNIP1, TNIP3, TNKS, TNKS2, TNNC1, TNNI3, TNNT1, TNNT2, TNPO1, TOLLIP, TOP1, TOP1MT, TOP2A, TOP2B, TP53, TPI1, TPMT, TPO, TPP1, TRAF6, TREML1, TRIM69, TRIM7, TRIP10, TRPM2, TRPV1, TRPV4, TRPV5, TSC2, TSHR, TSLP, TSPO, TSSK2, TST, TTL, TTPA, TTR, TUBA4A, TUBB, TUBB1, TUBB2A, TUBB2B, TUBB3, TUBB4A, TUBB4B, TUBB6, TUBB8, TXK, TXN, TXNRD2, TYK2, TYMP, TYMS, UBAC1, UCHL1, UCN, UCP2, UGCG, UGP2, UGT1A1, UGT1A10, UGT1A6, UGT2B10, UGT2B4, UGT2B7, UMPS, UPP1, UPP2, UQCRC1, UQCRH, UROD, UTS2R, VAV1, VCAM1, VCAN, VCL, VDR, VEGFA, VIP, VKORC1, VLDLR, VPS33A, VWF, WAS, WASF1, WASF2, WASF3, WASL, WFDC12, WIPF1, WNK1, WNT5A, XBP1, XDH, XIAP, XK, XPO1, XRCC4, XRCC5, XRCC6, YARS1, YES1, YWHAB, YWHAG, YWHAQ, YWHAZ, ZAP70, ZEB2, ZFYVE26, ZHX2, ZNF2, ZNF609
